Paper: PMC10154378
Source: Rummagene, which extracts columns of genes from supplementary tables. Genes are given as human symbols even where the study used another organism, and not in the table's order.

Column: BPA-33-e13124-s001.docx-0-Supplementary_Table_S4_Differentially_expression_genes_in_the_RNA-seq_of_SHSY5Y_cells
Genes (221): TIMP1, ABCB10, DPYD, FLNC, RTL1, CLGN, MVB12A, CDK14, LRRC4C, PSTPIP1, DTD2, PARD6G, PDP1, PHACTR2, NDUFA9, FRAT1, GFOD1, NICN1, PRKAR1A, SPAST, CD274, MYPOP, CASZ1, TBC1D2, BICRA, LRRC46, GRB14, NOSTRIN, ZNF681, SLC39A6, BDNF, PXMP2, TMEM67, CFL2, ERICH6B, ADARB2, KRT19, ZNF772, SLC38A6, PEX12, ADGRE5, PLXDC2, RAB36, SYNJ1, SYNGR3, CBLN3, DUSP15, F7, CCDC8, EMILIN3, PPP1R13L, LINS1, ITGB5, ZNF853, PP2D1, CIBAR2, RGS19, AZIN2, SMAD6, IFIT1, C6, LDOC1, PHOSPHO2, ZNF185, SPATA13, RSPH4A, CCNB3, SIAH2, PARP10, FOXO3B, TMEM87B, CTDSPL, ADM, IDE, SCUBE3, SLC2A1, GLDN, RGS16, CLSTN2, ADGRG1, INHBA, NEUROD1, POU2F2, TSHZ2, FAM78A, PLK3, PRR29, CHST7, GLT8D2, AGO4, TMEM219, PCDHB5, FAM151A, SH2D6, MT2A, SAMD11, PRKN, ADAMTS19, PLEKHA2, IMPDH1, SHISA7, ALG3, CMTM1, OLFML3, PDE3A, ANK3, RFLNA, HSPA1L, PTGES, KIAA0319, LPAR1, EGFL7, ADAMTSL4, FNDC11, DAGLA, FUT2, G3BP2, HHAT, SGK2, ZNF606, TNR, FAM174A, PRSS35, ZNF844, XYLT1, PER2, FPGT, GRIN2C, ZBTB7C, MT1F, IDH1, DNAH7, CCDC184, CTU1, PIERCE2, PTK2B, SLC35G2, ITGA2, ARL15, COL7A1, TPM4, FBXO4, MATN3, SLC25A51, DPT, IGFBPL1, PFKFB2, CHRM3, FURIN, SERINC1, PGAP3, SIDT2, IRAK4, KCNG1, FBXO32, RAP2A, ARHGEF9, RAD52, TMEM242, HLA-DMA, PPP1R11, GABPB2, TMEM217, TCF7L2, FBXO15, FCGRT, TRPS1, ITGB3, ZNF66, PPP1R3B, HSD11B1L, ZNF624, ZNF843, YPEL3, AKNA, ADCK5, SAMTOR, DISC1, DEF6, SORBS2, SULF2, NR3C1, MYH15, ZNF524, MYO18B, EPAS1, GPRC5D, KANTR, PLPP3, SLC29A3, CBFB, IGF2, DOCK6, CITED1, CNTNAP5, PCDHB15, C17orf67, CLYBL, NEB, RUNX1T1, RPGRIP1, GPR27, ZNF525, MMP11, GPRC5B, CYTL1, KLRG1, EGLN3, POMK, TFEB, PLPP2, SLC7A4, RELN, KCNQ5, CASTOR2, SPOCK1, LONRF1, REEP6, KLF11, TMPRSS9, SCG2

Column: BPA-33-e13124-s003.docx-0-Target
Caption: profiles of IDE‐siRNA group showed 419 significantly altered genes relative to control‐siRNA group (Table **S4**)  Supplementary Table S4 Differentially expression genes in the RNA‐seq of SHSY5Y cells  Click here for additional data file
Genes (20): WDFY1, LONP1, HSPD1, YME1L1, CHCHD2, OPA1, INSR, UQCRC2, MT-CO2, NDUFB8, ARF6, OPTN, CHCHD10, VDAC1, MAP1LC3A, TH, IDE, GAPDH, TRAP1, SDHB
